Paper: PMC10252927
Source: Rummagene, which extracts columns of genes from supplementary tables. Genes are given as human symbols even where the study used another organism, and not in the table's order.

Column: ijms-24-09222.nxml--Protein; ijms-24-09222.pdf-2-Protein
Caption: recorded differential protein abundances in terms of either their log FC or p values (**Table 3**)  Proteins with differential abundance, malignant (n = 14) vs. benign tumours (n = 12)PDCD1IFNA1CD44KITCD3PD1L1CD20MCPIL37PTPRCCD38IL8NCAM1CD86CD15LFA3TNR8
Genes (12): CD38 CD44 CD58 CD86 CXCL8 FUT4 IFNA1 IL37 KIT NCAM1 PDCD1 PTPRC

Column: ijms-24-09222.pdf-0-Protein
Genes (15): CCL3 CD177 CD24 CD53 CD55 CD79A CD86 ICAM1 IFNA1 IGF2R IL16 IL6 KIT PDCD1 TGM2

Column: ijms-24-09222.pdf-1-Protein
Genes (16): CCL7 CD177 CD22 CD24 CD44 CD53 CD58 CD8A CD99 CXCL8 ICAM1 IL15 IL16 IL7 NTF4 TGM2
